Paper: PMC11490546 (part 1 of 2)
Source: Rummagene, which extracts columns of genes from supplementary tables. Genes are given as human symbols even where the study used another organism, and not in the table's order.

Column: 41746_2024_1277_MOESM2_ESM.xlsx-Sheet_2-recGBM_neuronal_Module_2
Genes (1666): A1CF, AACS, AAK1, AARD, ABCA9, ABCC12, ABCC5, ABCG4, ABHD14A, ABHD8, ABLIM1, ABLIM2, ABR, ACBD7, ACER2, ACOT7, ACSL4, ACTA1, ACTC1, ACTR1B, ACTR3B, ACTR3C, ACVR1C, ACYP1, ADAD2, ADAM11, ADAMTS16, ADAMTS17, ADCY1, ADCY2, ADCY5, ADCY9, ADCYAP1, ADORA2B, ADPRHL1, ADRA1A, ADRA1B, ADRA2A, ADRB1, AGAP1, AGAP3, AGBL4, AIFM3, AIPL1, AJAP1, AK1, AKAP11, AKAP12, AKAP5, AKTIP, ALDH1A2, ALDH2, ALDH6A1, ALG11, AMPD2, AMPH, AMZ1, ANK2, ANK3, ANKRD1, ANKRD18B, ANKRD24, ANKRD29, ANKRD30B, ANKRD31, ANKRD33B, ANKRD34A, ANKRD39, ANKRD9, ANO3, ANXA3, AP1G2, AP1S3, AP2A2, AP2M1, AP3B2, AP3M2, AP3S1, APBA1, APBA2, APOO, AQP3, AQP7, ARF3, ARHGAP26, ARHGAP44, ARHGAP5, ARHGDIG, ARHGEF3, ARHGEF33, ARHGEF4, ARHGEF9, ARL3, ARNT2, ARPC5L, ARPP21, ARRB1, ART4, ARX, ASIC2, ASPDH, ASPHD2, ASPNAT, ATG2B, ATL1, ATMIN, ATN1, ATP13A2, ATP1A2, ATP1A3, ATP1B1, ATP2B1, ATP2B2, ATP2B3, ATP6V0A1, ATP6V0C, ATP6V1A, ATP6V1B2, ATP6V1C1, ATP6V1D, ATP6V1E1, ATP6V1G2, ATP6V1H, ATP7B, ATP8A2, ATP8B3, ATRNL1, ATXN10, ATXN7L3, AXIN2, B3GALNT1, B3GALT2, B3GNT4, BAAT, BABAM1, BAG1, BAHD1, BAIAP2, BARX2, BASP1, BBC3, BBLN, BCL11A, BCL11B, BCL2L2, BDH1, BDKRB1, BEGAIN, BEND5, BEND6, BEX1, BEX2, BEX4, BEX5, BHLHE22, BLCAP, BMAL2, BRSK1, BRSK2, BSDC1, BSN, BTBD6, BTBD9, BTRC, C10orf67, C11orf87, C11orf91, C12orf43, C14orf132, C17orf67, C19orf12, C19orf81, C1QL2, C1QL3, C1QTNF4, C1orf115, C1orf52, C2CD2L, C2CD4C, C3orf49, C4orf33, C5orf47, CA11, CA7, CABLES1, CABP1, CACNA1B, CACNA1C, CACNA1E, CACNA1I, CACNA2D3, CACNB1, CACNB2, CACNB3, CACNB4, CACNG3, CACNG8, CACYBP, CADM2, CADM3, CADPS, CADPS2, CALB1, CALB2, CALM1, CALM3, CALN1, CALY, CAMK1, CAMK1D, CAMK2A, CAMK2B, CAMK2G, CAMK2N1, CAMKK1, CAMKK2, CAMKMT, CAMKV, CAMTA1, CAMTA2, CAP2, CARTPT, CASD1, CASP5, CBLN2, CBLN4, CBX6, CBX7, CCDC106, CCDC112, CCDC136, CCDC158, CCDC177, CCDC28A, CCDC3, CCDC60, CCDC7, CCDC81, CCDC85B, CCDC91, CCDC92, CCK, CCKBR, CCL17, CCNA1, CCNY, CCR7, CCSER2, CD164L2, CD177, CD200, CD82, CD99L2, CDC14A, CDC34, CDC37L1, CDC42BPB, CDH12, CDH13, CDH22, CDH7, CDH8, CDH9, CDIN1, CDIP1, CDK5, CDK5R1, CDK5R2, CDKL2, CDKL5, CDKN2D, CDNF, CDS1, CELF2, CELF3, CELF4, CELF5, CEND1, CEP170B, CEP76, CFAP20DC, CFP, CHAD, CHCHD10, CHD5, CHGA, CHIC1, CHMP4B, CHN1, CHP1, CHRD, CHRM1, CHRNA2, CHRNA3, CHRNB2, CHST1, CIC, CILK1, CIMIP1, CKB, CKMT1A, CKMT1B, CLCA2, CLDN10, CLDN9, CLEC2L, CLIC3, CLIP3, CLOCK, CLPTM1, CLSTN2, CLSTN3, CLTB, CMAS, CMIP, CMTM4, CNGB3, CNIH2, CNKSR2, CNNM1, CNTN3, CNTN5, CNTNAP1, CNTNAP2, COL17A1, COPS2, CORO2A, CORO6, COX4I1, COX6A1, COX6B2, COX6C, COX7A1, COX7C, CPEB3, CPEB4, CPLX1, CPLX2, CPLX3, CPNE5, CPNE6, CPNE7, CPNE9, CRACDL, CRBN, CREBRF, CREG2, CRELD1, CRHR1, CRIM1, CRIP2, CRLF1, CRY2, CRYBB3, CRYM, CSMD1, CSRNP3, CTIF, CTNNA2, CTXN1, CTXN2, CTXN3, CUL1, CUX2, CX3CL1, CYB5B, CYFIP2, CYP26B1, CYP46A1, CYP4X1, CYRIA, CYRIB, DAB1, DACH1, DACH2, DACT3, DBNDD1, DBP, DCAF11, DCAF6, DCTN6, DCUN1D2, DCUN1D5, DDA1, DDAH1, DDHD2, DDN, DDX24, DDX25, DEGS2, DENND4A, DENND6B, DFFB, DGAT2, DGKE, DGKZ, DIRAS1, DIRAS2, DISP2, DKK3, DLG2, DLG3, DLG4, DLGAP1, DLGAP2, DLGAP3, DLK2, DLX1, DMGDH, DMKN, DNAH14, DNAJA4, DNAJC12, DNAJC16, DNAJC27, DNAJC28, DNAJC5, DNAL1, DNAL4, DNM1, DOC2A, DOCK3, DOK6, DPCD, DPF1, DPP10, DPYSL2, DRC5, DSTYK, DTX1, DTX2, DUSP26, DUSP5, DUSP8, DUSP9, DVL1, DYNC1H1, DYNLRB1, DYNLT3, DZIP3, ECHS1, EEF1A2, EFNA3, EFNA5, EFR3A, EFR3B, EGR3, EGR4, EHD3, EID2B, EIF4A2, EIF4E1B, EIF4ENIF1, EIF5, ELAPOR1, ELAVL4, ELFN2, ELK1, ELOVL4, EMX1, EMX2, ENC1, ENO2, ENSA, ENTPD3, ENTPD6, ENTREP2, EPB41L1, EPB41L4B, EPHA10, EPHA4, EPHA7, EPHB6, EPM2A, EPN1, EPN3, EPS8L2, ERC2, ERI3, ETS2, ETV3, EVL, EVPL, F8A1, FAAH2, FABP3, FABP6, FADS6, FAHD2A, FAIM2, FAM131A, FAM163A, FAM171B, FAM20B, FAM216A, FAM217B, FAM53C, FAM81A, FAM8A1, FATE1, FAXC, FBXL15, FBXL16, FBXL17, FBXL2, FBXO27, FBXO33, FBXO34, FBXO40, FBXO41, FBXO44, FBXO9, FBXW7, FCER2, FER1L6, FEZF2, FGF13, FGF17, FGF9, FHL2, FIG4, FKBP1B, FKBP8, FLRT2, FLYWCH1, FMN1, FNDC9, FOCAD, FOXJ3, FOXP1, FRMPD4, FRRS1L, FRY, FSD1L, FSTL4, FTO, FUT9, FXYD1, FXYD7, FYRD1, GABARAPL1, GABRA1, GABRA2, GABRA4, GABRA5, GABRB1, GABRB2, GABRD, GABRG1, GABRG2, GAD1, GAD2, GALNT16, GALNT18, GALNT9, GAPDHS, GARIN5A, GARNL3, GCM1, GDA, GDAP1, GDF5, GDI1, GFI1B, GFOD1, GFRA2, GFRA4, GGNBP2, GHITM, GHRL, GIT1, GJB5, GJB6, GJD4, GLRA3, GLS2, GLT1D1, GNA14, GNAL, GNAO1, GNAQ, GNAT1, GNB1, GNB5, GNG13, GNG3, GNL1, GNRHR, GOT1, GOT2, GPAM, GPC5, GPD2, GPHN, GPR146, GPR22, GPR26, GPR6, GPR61, GPR68, GPR83, GPR85, GPR88, GPRASP1, GRAMD1C, GREB1, GREM2, GRIN1, GRIN2A, GRIN2C, GRM1, GRM2, GRM4, GRM7, GSG1, GSG1L, GSK3A, GSTM3, GSTT1, GTF2B, GUCA1A, GYPB, GYS2, HABP4, HAPLN4, HAS1, HAX1, HBM, HCAR3, HCFC1R1, HCN1, HDAC5, HDHD3, HECTD4, HEMGN, HERC1, HERC2, HERC4, HHIPL1, HIGD1A, HIVEP2, HK1, HLF, HMGCLL1, HOMER2, HOOK1, HPCA, HPCAL1, HPCAL4, HPRT1, HPS6, HPSE2, HR, HRAS, HRH3, HS3ST2, HS3ST4, HS6ST3, HSD17B6, HSPA12A, HSPA12B, HSPB3, HSPBAP1, HTR2A, HTR2C, HTR3A, HTR5A, ICAM5, IDNK, IDS, IFI27L1, IFIT1, IFNL1, IKZF5, IL17RB, IL20RA, IL34, INA, INIP, INPP5F, INPP5J, INSM2, INTS6, IPCEF1, IQCK, IQSEC1, IQSEC3, IRF2BP1, IRF4, ISCU, ISOC2, ITGB1BP1, ITGB1BP2, ITIH2, ITM2C, ITPKA, ITPR1, ITSN1, JAKMIP1, JOSD1, JPH1, JPH3, JPH4, JUND, KALRN, KATNAL1, KBTBD11, KCMF1, KCNA1, KCNA2, KCNA3, KCNA4, KCNA6, KCNAB2, KCNB2, KCNC1, KCNC2, KCNC4, KCNH1, KCNH3, KCNH5, KCNIP4, KCNJ3, KCNJ6, KCNK1, KCNK12, KCNK4, KCNMA1, KCNN1, KCNQ3, KCNQ5, KCNS1, KCNS2, KCNT1, KCNV1, KCTD1, KCTD16, KCTD2, KCTD4, KHDRBS2, KHK, KIAA0319, KIAA0513, KIAA1549L, KIF17, KIF1A, KIF1B, KIF3A, KIF3C, KIF5A, KIF5C, KIFAP3, KL, KLC1, KLC2, KLHDC1, KLHDC2, KLHDC3, KLHDC9, KLHL23, KLHL3, KLHL35, KLK7, KNDC1, KRT17, KRT222, KSR2, KY, L1TD1, LAMA3, LAMP5, LCMT1, LCN10, LCOR, LDB2, LDHD, LDOC1, LEFTY1, LGALSL, LGI1, LGI2, LHX2, LHX6, LIN37, LIN7C, LINGO2, LIX1, LMO3, LMO4, LMO7, LMOD3, LMTK2, LMTK3, LNX2, LOXL3, LPCAT4, LPIN2, LRFN2, LRFN5, LRP11, LRP3, LRRC1, LRRC10B, LRRC38, LRRC3B, LRRC4B, LRRC7, LRRC73, LRTM1, LRTM2, LSR, LY6H, LYNX1, LYPD5, LYPD6, LYRM9, LYSMD2, MADD, MAFG, MAGEE1, MAL2, MAMSTR, MAN1A2, MAP1A, MAP1LC3A, MAP1S, MAP2, MAP2K4, MAP3K10, MAP3K9, MAP6, MAP7D2, MAPK1, MAPK8IP2, MAPK8IP3, MAPK9, MAPRE3, MARK2, MARK4, MAST1, MAST3, MATK, MCF2L, MCU, ME1, MEAF6, MECP2, MED25, MEF2C, MEF2D, MEIS3, MEPE, MESP2, MGAT3, MGAT4C, MGAT5B, MGMT, MGRN1, MICAL2, MICU1, MLLT11, MLLT6, MMD, MMP17, MMP24, MNT, MOAP1, MORF4L2, MPHOSPH8, MPP7, MPPED1, MPRIP, MRAP2, MRAS, MRFAP1L1, MRPL20, MRPL41, MRPS9, MSI2, MSRB2, MT1H, MT1M, MT3, MTMR7, MTUS2, MXI1, MYADML2, MYCBP2, MYL11, MYL6B, MYLK3, MYLK4, MYO15A, MYO5A, MYO5B, MYOCD, MYOM2, MYPOP, MYRIP, MYT1L, MZT1, MZT2B, N4BP3, NAGPA, NAP1L2, NAP1L5, NAPA, NAPB, NAPG, NAV3, NBEA, NCDN, NCEH1, NCKAP1, NCKIPSD, NCOA7, NCS1, NDFIP1, NDFIP2, NDRG3, NDST3, NDUFA1, NDUFA3, NDUFB1, NDUFB8, NDUFB9, NDUFS5, NEBL, NECAB2, NECAB3, NECAP1, NEDD4L, NEFH, NEFL, NEFM, NEGR1, NEIL1, NELL1, NELL2, NETO1, NEUROD2, NEUROD6, NFYB, NGB, NGEF, NGRN, NHERF2, NISCH, NKX3-1, NLK, NME5, NMNAT2, NMT1, NMT2, NNAT, NOS1, NOS1AP, NOTUM, NOVA2, NPAS1, NPAS4, NPB, NPM2, NPR3, NPTN, NPTX1, NPTXR, NPY1R, NR1D1, NR1H2, NR3C2, NRG1, NRG3, NRGN, NRIP3, NRN1, NRN1L, NRSN1, NRSN2, NRXN2, NRXN3, NSF, NSG1, NSMF, NTNG2, NTSR2, NUDC, NUDCD3, NUDT14, NUDT4, NXPE1, NXPH2, NYAP2, OAT, OCA2, OCRL, OGDHL, OLFM1, OLFM3, OMD, OPA1, OPCML, OPRL1, OR7C1, OSBP2, OSTF1, OTUB1, OTUB2, OTUD5, OXCT1, OXR1, P2RX2, P2RY2, P4HTM, PABIR1, PABPC1L2A, PABPC1L2B, PACSIN1, PADI4, PAFAH1B1, PAK1, PAK3, PAK4, PAK6, PALM, PANX2, PARM1, PAX7, PBX2, PCBD1, PCBP3, PCDH11X, PCDH11Y, PCDH20, PCDH8, PCDHAC2, PCLO, PCP4, PCP4L1, PCSK1, PCSK2, PCYT2, PDE1A, PDE1B, PDE2A, PDE4A, PDE8B, PDP1, PDPK1, PDS5B, PDXK, PDXP, PDYN, PDZD4, PELI2, PELI3, PENK, PEX11G, PEX14, PFDN2, PFKP, PFN2, PGBD5, PGBDF, PGCKA1, PGP, PHACTR3, PHOSPHO1, PHYHIP, PI4KA, PIANP, PIM2, PIN1, PINK1, PIP4K2B, PIP5K1B, PIP5K1C, PITHD1, PITPNM1, PITPNM3, PITRM1, PJA1, PKDREJ, PKP2, PLA1A, PLA2G1B, PLA2G5, PLCH1, PLCXD3, PLD3, PLEKHA1, PLEKHA6, PLEKHB2, PLEKHG5, PLEKHM2, PLEKHM3, PLEKHO1, PLIN5, PLK2, PNCK, PNKD, PNMA2, PNMA3, PNOC, PNRC2, POLR2C, POLR2K, POU3F1, POU6F1, PPCDC, PPFIA2, PPFIA3, PPFIA4, PPIP5K1, PPM1A, PPP1R15A, PPP1R1A, PPP1R1B, PPP1R37, PPP1R3C, PPP1R3F, PPP1R3G, PPP1R7, PPP1R9A, PPP1R9B, PPP2CB, PPP2R1A, PPP2R2C, PPP3CA, PPP3CB, PPP4R4, PPP6R1, PPP6R2, PRDM16, PRDM2, PRDM8, PRELID2, PREPL, PRICKLE1, PRICKLE2, PRKAA2, PRKACA, PRKACB, PRKAR1A, PRKAR1B, PRKAR2B, PRKCB, PRKCE, PRKCG, PRKG1, PRMT8, PRODH, PRPF19, PRPH2, PRR5, PRRG2, PRRT1, PRRT2, PRRT3, PRSS35, PRSS55, PRSS56, PSD, PSD3, PSMC3, PSMD6, PTEN, PTER, PTGDR, PTGES2, PTGES3L, PTH1R, PTH2R, PTK2B, PTPN3, PTPN5, PTPRN, PTPRN2, PTPRR, PUM1, PURA, PVALB, PYGM, PZP, R3HDM1, RAB11FIP5, RAB15, RAB26, RAB3A, RAB3B, RAB3GAP1, RAB40C, RAB5B, RAB6A, RAB6B, RAB9B, RABGAP1L, RAD9B, RAI2, RALB, RALYL, RANBP2, RANGRF, RAP1GAP, RAPGEF4, RAPGEFL1, RASAL1, RASAL2, RASD2, RASGEF1A, RASGEF1C, RASGRP2, RASSF7, RB1CC1, RBFOX1, RBFOX3, RBP4, RDH13, RDM1, REEP5, REM2, REPS1, REPS2, RERE, RERG, RERGL, REXO1, RFK, RFPL2, RGS20, RGS4, RGS7, RGS7BP, RHCG, RHEBL1, RHOBTB2, RHOT1, RIMBP2, RIMKLA, RIMS1, RIMS2, RIMS3, RLBP1, RLIM, RLN2, RMDN2, RNF10, RNF11, RNF175, RNF208, RNF212, RNF32, RNF38, RNF41, RORB, RPP21, RPS6KA6, RPUSD1, RRAGA, RS1, RSPO1, RSPO2, RSPO3, RTBDN, RTN1, RTN2, RTN3, RTN4R, RTN4RL1, RTP1, RUNDC3A, RUNDC3B, RUNX1T1, RUSC1, RXFP1, RXRG, RYR2, S1PR1, SAFB, SAMD12, SAMD14, SCAF1, SCAI, SCAMP5, SCG5, SCGN, SCLT1, SCN1B, SCN2A, SCN2B, SCN3B, SCN5A, SCN8A, SDHB, SDR16C5, SEC23IP, SEC62, SEMA4A, SEMA6B, SENP5, SERP2, SERPINA5, SERPIND1, SERTM1, SEZ6L2, SGCA, SGIP1, SGSM1, SGTB, SH2D1B, SH2D5, SH3BGRL2, SH3GL2, SHANK1, SHANK2, SHE, SHISA7, SHOC2, SIDT1, SIK2, SKI, SLC10A5, SLC12A5, SLC13A5, SLC16A14, SLC17A6, SLC17A7, SLC1A2, SLC22A17, SLC22A9, SLC25A12, SLC25A14, SLC25A18, SLC25A22, SLC25A23, SLC25A28, SLC25A30, SLC25A34, SLC25A38, SLC25A4, SLC25A42, SLC26A8, SLC2A12, SLC2A4, SLC2A6, SLC2A9, SLC30A3, SLC32A1, SLC35D4, SLC35F3, SLC39A12, SLC45A4, SLC4A10, SLC4A7, SLC52A3, SLC5A10, SLC6A15, SLC6A17, SLC6A7, SLC7A14, SLC7A4, SLC8A2, SLC9A5, SLC9A6, SLC9B2, SLCO1B1, SLIT3, SLITRK1, SLITRK4, SLITRK5, SMARCA2, SMIM12, SMIM43, SMPX, SNAI3, SNAP25, SNAP91, SNCA, SNCB, SNCG, SNPH, SNRNP35, SNTB2, SNX27, SNX32, SOD1, SOHLH1, SORBS1, SPATA2L, SPATA6L, SPATS1, SPECC1, SPEG, SPINT2, SPIRE2, SPMIP8, SPOCK1, SPOCK2, SPRYD3, SPRYD7, SPTAN1, SPTB, SPTBN2, SRGAP3, SRRM4, SRSF8, SS18L1, SSBP3, SST, SSTR1, SSX2IP, ST6GALNAC5, ST6GALNAC6, ST8SIA3, STAC2, STAR, STAT4, STAU2, STEAP2, STK16, STK24, STMN2, STOML1, STOX1, STOX2, STS, STX1A, STX1B, STX2, STXBP1, STXBP5, STXBP5L, STXBP6, SUCLA2, SULT4A1, SUMO1, SUPT5H, SUSD4, SV2A, SV2B, SV2C, SVOP, SYN1, SYN2, SYN3, SYNGAP1, SYNGR1, SYNGR3, SYNGR4, SYNJ1, SYNPR, SYP, SYT1, SYT11, SYT12, SYT13, SYT2, SYT3, SYT4, SYT5, SYT7, TAB2, TAC1, TAC3, TAF13, TAF4B, TAF9, TAGLN3, TAMALIN, TBC1D13, TBC1D24, TBC1D30, TBC1D9, TBK1, TBR1, TBX21, TCEAL2, TCEAL5, TCEAL6, TCERG1L, TCF20, TDRD9, TEF, TENM3, TERF1, TERF2IP, TESK1, TESPA1, TEX15, TFR2, TGFBR3, TGFBR3L, THOC7, THPO, THRA, THRB, TIMM10, TINCR, TJP1, TLE1, TLN2, TM2D3, TM4SF20, TMEM121, TMEM130, TMEM132D, TMEM14A, TMEM151B, TMEM160, TMEM215, TMEM233, TMEM240, TMEM25, TMEM47, TMEM59L, TMOD2, TMPRSS3, TMTC1, TNFRSF17, TNFRSF25, TNNT1, TNNT2, TNS3, TOLLIP, TOM1L2, TOMM20L, TOX2, TP53BP2, TPBGL, TPRG1L, TRAPPC13, TRAPPC6B, TRHDE, TRIM3, TRIM37, TRIM54, TRIML2, TRNP1, TRPC5, TRPM3, TRPV6, TRUB1, TSPAN16, TSPAN5, TSPAN7, TSPYL1, TSPYL2, TSPYL4, TTBK1, TTC33, TTC7B, TTC8, TTC9, TTC9B, TTPA, TUBA4A, TUBA4B, TUBA8, TUBB1, TUBB2A, TUBB3, TUBG2, TXNDC9, TYMS, TYW3, UBAP1, UBE2M, UBE2N, UBE2QL1, UBE2W, UCHL1, UGP2, UGT2B17, ULK1, UNC13A, UNC13C, UNC5A, UPF2, UPP2, UQCRB, UQCRH, UROS, USP2, USP22, USP25, USP33, USP35, VAMP1, VAMP2, VAMP4, VDAC3, VILL, VIP, VIPR1, VPS53, VSIG2, VSNL1, VSTM2L, VSX1, VWA5B2, WAC, WASF1, WASF3, WDR47, WDR7, WDR83, WFDC1, WFS1, WIF1, WIPF3, WNK2, WNT10B, WSCD2, YBX2, YJEFN3, YPEL3, YPEL4, YPEL5, YWHAB, YWHAG, YWHAH, YWHAZ, ZBED11, ZBTB11, ZBTB12, ZBTB18, ZBTB4, ZBTB41, ZBTB7A, ZC2HC1C, ZC3H13, ZCCHC12, ZCCHC17, ZCCHC2, ZER1, ZFAND1, ZFP28, ZFP82, ZFYVE21, ZFYVE28, ZFYVE9, ZMAT4, ZMIZ2, ZNF132, ZNF214, ZNF25, ZNF365, ZNF385B, ZNF428, ZNF469, ZNF507, ZNF534, ZNF540, ZNF554, ZNF565, ZNF670, ZNF749, ZNF804A, ZNF804B, ZNF839, ZNRF1, ZNRF3, ZRANB1, ZSCAN18, ZSCAN4, ZYG11B
